Paper: PMC6849194
Gene lists read by software from the paper's tables and supplementary files (Rummagene). Names were converted to human gene symbols, whatever the organism studied; row order is not kept.

Column: 12920_2019_Article_610.nxml--Gene
Caption: (p.Q61K) in sample #1, KRAS c.205G > A (p.D69N) in sample #2 and KRAS c.4**3**  Mutations in discordant samples identified by next generation sequencing using a panel of 50 cancer-associated genesKRASNRASAKT1TP53STK11MLH1APCRB1
Genes (8): KRAS, NRAS, APC, TP53, AKT1, MLH1, RB1, STK11
